Paper: PMC12664891
Gene lists read by software from the paper's tables and supplementary files (Rummagene). Names were converted to human gene symbols, whatever the organism studied; row order is not kept.

Column: mmc2.xlsx-Peptides_with_IAA_Heavy-Gene_Names
Genes (336): NTN4 ERO1A TMEM214 COL1A2 NT5E WNT5A THBS1 ATRN PPA2 IGFBP7 SLC9A7 GM2A SRGN RPL18 CHCHD3 ADAMTS1 SOD1 GALNT2 CHPF2 WLS CTSB PDIA3 TAGLN2 CTSZ LAMB2 THY1 PLAUR SEMA7A PRKCSH CNPY3 CD55 TIMCC DNAJA1 PIGT LOXL3 VCAN EDIL3 PLXNB2 ITGA3 LOX ERGIC3 TMTC3 LEMD3 LDLR STIM1 GFPT1 TMEM39A SUN1 LAMP2 LMAN2 CTPS1 SUMF2 PLAT ERGIC1 FAM120C NDUFA8 SCARB2 NDUFB7 MYADM ANXA1 CTNNA1 FNDC1 H6PD LASP1 AXL CEMIP COL18A1 NPC1 GSTM3 POFUT2 PPM1G UGGT1 FKBP10 CCN1 CPD CRELD2 LMAN2L ITGBL1 SORT1 DNAJC10 ITGA1 CD44 OCIAD1 M6PR CTHRC1 PRDX4 NEGR1 MXRA8 KIDINS220 ITGA11 TBC1D9B COL5A2 FAT1 CABIN1 FUS ASTN2 MINPP1 NOMO2 B2M TGFBI CRIM1 SLC39A14 ITGAV EOGT TOR1AIP2 FBN1 ERP44 ADAM9 MANF ADAMTS4 DNAJB11 ITGA5 LAMP1 GPC4 TFPI ARSB IGF2R FHL2 GRN GALNT10 ADAMTS12 UBA1 CD81 LNPEP CCN2 LTBP2 UBE2N ENO1 PTGFRN HSPG2 FKBP11 WDR3 MIA3 TFRC ALDH18A1 ADPGK CCDC80 LTBP1 LAMB1 ITGA2 COL3A1 PTTG1IP EGFR BGN ENPP1 TM9SF4 RANBP2 SUMF1 SPARC AGO3 TXNL1 ZZEF1 ANPEP CANX NPC2 GAPDH EFEMP1 SLC52A2 NCSTN NOTCH2 PDIA6 UBE2T SMYD4 EPHA2 GALNT3 NOTCH3 POGLUT1 MFGE8 TMED2 TIMP1 CTSA PCNT FKBP9 S100A4 DPY19L1 HEXA DKK1 NDUFB10 FKBP2 BRD3 PRDX6 SELENOF GRIK2 PHPT1 GALNT5 GPAA1 NDUFS1 STC2 BACH1 SUN2 IGFBP5 LRP1 IGFBP3 HHIP NEU1 TNFRSF11B CALHM5 P3H4 BRCA1 SDF2L1 NECTIN2 ITGB5 EXT2 TPBG ICAM1 CSPG4 HEXB CD151 PSAP NTM ADAM10 CTSD PCYOX1 PLOD1 NAGA PEPD SLC12A4 FAM3C LEMD2 MRC2 MAN2A1 AK2 ADAMTS2 EMILIN1 TIMM10 P3H3 HTRA1 TM9SF2 COL12A1 SMPD1 TMEM87B CRELD1 PDIA5 CEMIP2 HDAC7 CALR DNASE1L1 CD276 SLC44A1 ENDOD1 GPC1 ITGB3 TNC ENG B4GALT4 NID1 ASPH HAPLN1 FBXO9 NADSYN1 AGRN TENM3 NPTN CHPF EPHB4 ATP1B3 ABCE1 GREM1 DNAJC3 CTSC COL1A1 ADAMTSL1 MYH9 SULF1 GLG1 PRCP FST JAM3 ECE1 ATP9A TARS3 SEL1L GALNT7 CADM1 COL4A2 PXDN SYPL1 FHL1 COL6A1 CRTAP FKBP14 MOXD1 TXNDC5 ITGB1 NPR2 PCOLCE ECM1 CACNA2D1 CNTNAP1 COX6B1 TOR4A COX20 MAP3K6 VCAM1 VARS1 TIMP3 AGK SDF2 POGLUT3 CD59 RPL34 PTK7 LMAN1 ANAPC1 XPOT PLOD3 LGALS1 LOXL2 COL4A1 HMCN1 APP COLGALT1 CLIC4 FAP DSP CDH2 FSTL1 QSOX2 YTHDC2 NRP1 GSTO1 CTBS MET TAPBP MAGT1 PON2 NDUFA11 LAMC1 ALCAM CXCL12 APMAP ERLEC1 PTN EFEMP2 BPNT2 CSRP1

Column: mmc2.xlsx-Oxidation_Percentage-Gene_Names
Genes (85): NAGA CSRP1 TGFBI FUS HAPLN1 MYH9 PCOLCE EDIL3 TXNDC5 IGFBP5 PDIA3 ERGIC3 ERP44 GSTO1 PEPD NTM OCIAD1 LEMD2 DSP LAMC1 PPM1G CTSD ENO1 CTBS CSPG4 RPL34 TAGLN2 FHL1 ERO1A FAT1 CCN2 CLIC4 GREM1 ANPEP BACH1 GLG1 GAPDH UBA1 LNPEP LGALS1 ANXA1 ITGB1 MRC2 FBN1 AGK PRDX6 TFRC RPL18 CTSA PPA2 FKBP10 CCDC80 NT5E THBS1 NTN4 ABCE1 TIMP3 FKBP9 CRTAP QSOX2 SUN1 SYPL1 NDUFS1 PXDN CTNNA1 CCN1 SOD1 CTPS1 PIGT GFPT1 SDF2L1 S100A4 CTSZ GSTM3 PRDX4 UBE2N ITGA3 FHL2 LAMP1 SULF1 ENPP1 MYADM CALR NADSYN1 EMILIN1

Column: mmc3.xlsx-Peptides_with_IAA_Light-Gene_Names
Genes (2311): EFTUD2 CORO1C GRK2 DENR ARSA TAF15 NACC1 SC5D MAZ ALDH4A1 NEDD1 XPO7 PSMC4 LSM12 NCAPH2 DARS1 RETREG2 HPRT1 NCAPD2 UBA3 SLC25A11 RPLP0 MRPS14 SEC23IP TTC1 LRRC57 KDM6A SRP72 TMPO NDUFA10 RPA3 MRPL50 ALG11 KLHL11 CARM1 PPP2R3A AGO1 RPL37 IPO5 DIS3L2 IQGAP1 OGA LASP1 ARMC6 S100A10 FBXO30 COG4 GTF3C1 CCT2 HNRNPU OTUB1 HNRNPA3 HADH CENPF DHX29 SYNPO NAT10 CDK9 HMGB2 UBA7 ABRAXAS2 RBM22 SKIC3 AKAP11 GNAI3 FKBP3 LACTB2 STXBP5 YWHAG CXorf38 EXOSC3 PSMA5 CTPS2 TBK1 AFG3L2 RPL32 SIPA1L3 DCTD ARPC4 ARPC5 TNPO1 PXN AGK ITPRID2 STRAP PFKL IARS2 MTMR2 CASK SMC6 PLEKHA2 LONP2 COG1 UBR2 ALDH1L2 GYS1 GPAM UGP2 VTA1 PDE3A SNX25 QNG1 CTTNBP2NL SLAIN2 U2SURP NSF DLD IPO4 PARP1 MOCOS KPNB1 ARHGEF7 AGRN CAMK2G ATP6V1G1 FHL3 APOBEC3C RPL23 SEC31A IDE PI4K2B PARS2 VRK1 EIF3I FRG1 ARHGAP12 FANCA AKR1B1 SNX4 SF3A3 HNRNPUL2 THUMPD1 TUSC3 MTA3 DSTN TBC1D9B RFLNB MAP1A RTN4 PFAS RAD50 RASA1 SEC24D PHIP HLCS NIF3L1 MYADM MMS19 VASP ADRM1 PAFAH2 NHP2 COPA GFM2 SRP9 DDX59 MRPL37 FBXW8 ZNF318 KCTD12 AP3D1 PITRM1 APBA3 UACA EXOSC6 HBS1L FARP1 LZTR1 SNU13 DRG2 SKP1 RPL18 AKR1A1 SH3GLB2 MRPL58 SORBS3 FKBP1A HIBCH LDHA CPT1A OSBPL1A MCTS1 COPS4 MCM2 DNPEP PTPA RACGAP1 VPS51 VPS35L BDH1 PPIA FXR1 NAA25 SYDE1 PPP1R18 COLGALT1 ZYX UGGT1 DNM1 TRIM5 PPA2 IMPACT DENND4C PLA2G4A NOAZFP EDC4 GREM1 ARHGEF28 OGFR USP15 EML2 VAPA TEP1 MIOS PSMB1 SEC63 CHD8 URB2 GOT1 SNTB2 PELP1 PAAF1 FOSL1 USP8 MPI CMSS1 TASOR RSL1D1 NEK9 NADSYN1 PAK4 FRMD6 BYSL PA2G4 FAM111A AASDHPPT ACOT7 TK1 HNRNPD CCDC47 GHDC FHOD1 RUFY1 TARBP2 HIP1 ZNF280C ITGA2 MRPL42 REEP5 PITHD1 PWP2 PXK SERPINB8 AKAP9 GAPVD1 SNX5 PGM2 CIZ1 TXNIP PCK2 RAB32 HAT1 RTCB PTBP1 MRTO4 PMPCB NDRG3 UBA2 PHC2 FBXL20 MOSPD2 CNBP PURA RPL4 RNF26 MTCH1 CUL2 ATXN2 DOCK10 ACTR10 SIPA1 ANKRD54 ARHGEF1 PSMD7 CARS2 VKORC1L1 ADO FAM91A1 DDX24 PPP2R5E FDPS ASH2L DKC1 PDS5B EXOSC9 CAP2 EXOC1 PDXP LSM14A USP3 MYD88 PEAK1 PRRC2C SERPINB6 NRF1 MYO9A ARL2BP SEC23B UBXN6 ZNF787 MAT2A MBNL1 DDX56 GPATCH11 MTA1 MCU SEH1L RPS3A MRE11 PPP1R12A OGT GTF2H3 EHD2 FOCAD PRKAR1A RRP1B CRKL TRRAP OBSL1 PNN WIPI1 CSRP2 RNASEH2A DUSP23 CRYBG3 UPF1 RPN1 ALDH5A1 PDLIM1 POLR2G SUPT6H PRPS1 NASP BAZ1B CHM CCS ECE1 LMNB1 PRKG1 GIPC1 TXNRD1 EEF2 CHEK1 HADHA PLOD1 SEC14L2 C8orf82 TBL3 TBCD PSME3 SRSF5 MET RTRAF RPAP3 ZC3HAV1 SOD1 POLD1 MYO6 EXOC2 PSMB8 LGMN DDAH2 RPL15 HPF1 TUFM RO60 PARVA PBK RAI14 CAST IGF2BP2 NUP43 COPE SP100 PTK7 HIVEP2 TNS2 MYO18A PGD NEK7 KIF11 CASP3 NUP160 VEPH1 YWHAZ RAB3GAP1 GEMIN5 GALE LMNA RPL37A STK10 DNPH1 PRKCI CUL3 NAA10 CNOT9 GPX8 PSME4 RBPMS ZDHHC17 BRF1 PALS1 FTSJ3 PLCB3 CIAO1 MTHFD2 ARPC1A MED23 PDGFRB SHMT2 VPS52 WDHD1 TRIM32 EIF4G1 CLIP2 MVD DOCK1 SEPTIN9 POP1 NOP2 PLS3 ILF3 MYO1B PCYT2 DHX57 MIA2 CDC16 MTA2 ZXDC RAB35 RAB21 MATR3 NFKB2 GOSR1 PFKP TONSL IFT172 OAT TRAFD1 PPP4C EIF5B ACSS2 DNASE2 RNF25 SF3B1 UBR1 RDH11 LARP4 SARM1 ATG3 DGKH JUN DDB1 TSN PMPCA ABCF2 ATIC UFC1 CBFB ELOC CSTF1 ALDH2 MAPK14 AHNAK CAPN5 LIMS2 CTNND1 ENAH TMEM200A TFB2M CELF1 TRIM4 PDLIM7 DPYD PREB GFUS RBM28 DDX42 DST NUP93 IPO9 TOP2A SYNCRIP G6PD NF1 TTK RPS11 HNRNPA1 ACAA1 SCFD2 DOCK7 USP10 HMOX2 SEC16A HECTD1 HSPA9 EPHA2 COG7 BCAT1 SUPT16H AUP1 SHPK EWSR1 BLMH PRDX1 MLLT1 EZH2 HADHB TXNDC17 PSMC2 RBMS1 EPS8 SNRPC CTPS1 PDP1 ANKFY1 EIF3F XPR1 SEC61A1 RAC1 SAMD9L SLC1A4 CNP COPB2 CDK5 GMPR2 ZNF207 MAPRE1 HYOU1 RALY DPYSL2 ZNF706 DBNL PDLIM4 AP1B1 CNN2 URI1 LRCH1 CPNE3 VDAC2 TRAPPC14 GOLGA2 DDX1 RANBP6 RHOC HNRNPR PSMD5 MAP4K5 VPS50 RAB2A ARFGAP3 PHGDH DHX36 AVEN RRM1 DECR2 FIG4 RAB34 ASPH RPAP2 METTL1 RNGTT XPNPEP1 CHMP1A IVNS1ABP CD2AP FNDC3A FN3KRP STK17B PTGES3 ASNS SPECC1L TXNDC9 TGFB1I1 CCN1 NCAPG EEF1G MDH1 EZR OSBPL9 KAT7 RPS5 QKI FGD6 PLCB4 AP2B1 TRAPPC11 CORO7 RACK1 ACP1 POLE ATP2B1 ANKRD17 BECN1 PSMA7 RFTN1 ABCE1 TPI1 PCNA MARCHF5 FAM167A ZC3H7B WDR26 EIF3B NCOA7 WDR12 ATP6V1H GNE MAP1B MICAL2 CTBP2 NOCT INTS5 CEP41 PBDC1 HSD17B10 GNL1 THUMPD3 UPF2 AAMP IFIT5 NIP7 CAT USP7 ANKRD44 NAPA ZNF579 PRMT5 DECR1 DPY19L3 PPIF BANF1 DYM FLNC GRWD1 BAZ1A NLRX1 LIMD1 BRCA1 GGCT PDHA1 LRPPRC PPP2R1A RAB4B CDAN1 CSDE1 GART NSUN2 PIP4P2 CEBPZ DGKA ENPP1 UBE2L6 GSTM3 MYO1D PLAA HGS WDR18 U2AF2 S100A16 EHMT1 SRSF9 EXOSC10 WDR13 UQCRC1 TRAPPC13 UMPS RBM25 NAGK FKBP8 JAK1 OXSR1 ASPM CLPTM1 FHL1 TGM2 L3HYPDH TTN COPS5 HEATR5A APBB2 MAP7D1 RNF114 GFPT2 ATP6V1B2 TPP2 KIF2C BAX ODR4 NUTF2 FASTKD4 SPATS2L MSH6 PGM2L1 ATRX HUWE1 PTGR1 SRSF3 PPID GADD45GIP1 TRIM38 DOCK5 FAAP100 EXOSC7 ARHGAP23 NMD3 RECQL CDC37 PSMD9 CKAP5 MYBBP1A DNM2 RPF1 LSM4 BKGD CPSF3 MARK2 DNMT1 UBE3A TRMT10C EXOC5 HPS3 ARIH1 PRPSAP1 EXOSC1 CRLF3 FXR2 UBQLN4 GIT1 WDR76 CEP55 PYCR3 USP40 FNTB LLGL1 LRCH4 RPL30 PCYOX1 BIN1 RPA2 PHF3 UNG ARHGAP17 CHD9 CBR1 IVD CLTC SSB RFC2 FASN HIRIP3 ERI1 PSAT1 ATXN2L RIGI PSMD3 CDC42EP2 SCLY PPA1 NR3C1 CUL1 PPP6R3 NOP9 ECPAS PSMC5 SCYL1 ADK TMEM214 AKT1S1 SULF1 DHX9 ARHGAP35 MPHOSPH8 RANBP1 TCP1 XIAP FANCD2 AP2A2 YTHDF2 CERS5 PDIA5 GET3 RAB7A TBC1D5 GCDH TECPR2 IWS1 PDCD11 DNAJC13 BCAP29 ATXN10 CAMSAP1 VPS35 VCP DNAJA1 ACSL3 ZFYVE19 WDR11 MYO9B GLO1 EMC8 REXO2 EIF6 ARFGEF1 OSBP WDR77 NCAPH SDHA TRIP10 GTF2H4 RPS3 PNPLA6 HSPA4L CAPRIN1 VPS37A PPIL4 PARK7 HSPA14 TRIR RPS6 HMCES KPNA3 PRPF19 FHL2 SGTA TBC1D23 GNPAT DNAJA2 HNRNPM MYH10 ZNF512 DUS2 ATP1A1 HNRNPA0 HARS1 LPXN RPL7A CENPV RAVER1 NAXD ARMCX1 AMPD2 AP2A1 NUDT16L1 GMDS KLC2 NIFK EIF3A DDX50 ELP1 ABHD10 SLC25A24 TANC1 TOX4 PDCD6IP METAP2 GRB2 ANP32B DOHH IKBKG CTNNA1 TSC22D2 UBE2K PPP6R1 MSH2 HSPH1 LGALS3 TTI1 PPP5C CDC42 TECR CEBPB DDX18 CAP1 DBR1 UBE2L3 COMMD4 URB1 CDC27 OAS3 KDM1A VPS18 RETSAT DDX39A CCNH MRPL15 CBR3 MYOF SNX9 GULP1 ARHGEF10 ITPA SUFU BRD1 OPA1 RNH1 WDR43 PLEKHO2 ARPC2 FADD RPLP1 PDLIM3 HSD17B4 DOCK11 ACO1 IRF3 SARNP KLC1 APAF1 SDCBP CIAPIN1 WDR20 MCL1 KCMF1 LBR POLR3A TEX2 YWHAQ DHX16 HJURP ALDOA TAPBP STXBP3 NOL8 EIF3J STAU1 TLN2 GLYR1 PGRMC2 ACLY KIFC1 ARHGAP1 AHCYL1 HDLBP GTF3C2 ACTR2 NDUFS6 INF2 STT3A CAPG GGCX SSU72 INTS1 VBP1 TOMM34 RIPK1 COMT CHMP5 ARFGAP2 FH SWAP70 OSBPL8 NUP153 CPSF6 NRDC ARHGAP18 WIPI2 VEZT EDC3 FERMT2 DHX15 DDX54 NAA50 CHID1 API5 ARID2 PYCR2 RRP9 RABAC1 PRR16 RABGAP1L MRPL24 PCYT1A PAIP1 SMCHD1 DUSP3 PARP4 KPTN BRAT1 STC2 PTPRK SSH1 DNAJC16 HNRNPK STAG2 WARS1 ACOX1 ANKRD28 GNS POLR1D NAGA WDFY1 PNP MED15 DDX52 CCNK MLST8 MON2 RABIF ZC3H7A RPL10 NFKB1 RCC1L HMGB3 NAGS HCCS FBN1 LRSAM1 INPPL1 LIMA1 RAB14 PTK2 SPTBN1 FABP5 NOP16 RPL6 STAG1 ANKRD52 RUVBL2 GGPS1 COPS7B SLC25A4 TPMT RPS21 CEP350 CTTN MCM5 XPO1 SEC61B MAP3K7 CCT7 NUDT5 CCT3 MRPL46 AFF4 PSMC6 RHOG NIT2 FNDC3B NDUFV2 ROCK2 NAT14 ARHGEF40 ETHE1 UBE2N LTN1 TIMM44 ATP5F1C CTR9 BROX FOXK1 GNB1 WDR74 IPO7 RNF123 EIF3E CD151 YTHDC2 FCHO2 SLC7A1 DICER1 BIRC6 EXOSC8 RCC2 MRPL32 DAPK3 TMEM63B CIP2A UBE2V2 GRPEL1 P4HB GPS1 TDP1 PAFAH1B3 ERAP1 FBN3 MYLK CCT6A HERC1 KTI12 PGLS INTS3 EMG1 GRHPR CTSB PHF5A OGDH CDC42BPB PAXX TACO1 VPS26C NDUFB9 MYO1C APEX1 ZC3HC1 RBPJ PUM1 PPP4R1 ARHGEF17 RARS2 HDGF CSRP1 IFT74 RHOB SLC25A1 RING1 SPTLC2 ZMYND11 BZW1 TMOD3 EIF2AK4 SLC25A3 IFI16 HK1 BTAF1 ERCC2 RIN3 LNPEP BLOC1S4 ZRANB2 MTX2 R3HDM1 SRRT RPL18A PSMD2 DNAAF5 SMAD4 LMCD1 TCERG1 ILF2 MRPL2 NONO SNX33 HNRNPUL1 GFPT1 AP2M1 SERPINH1 NIBAN2 WDR6 MYH9 MACROH2A1 SYNJ1 DERA RND3 RPL36 MKLN1 PSMA6 HPCAL1 SEC23A PRR11 AKR1B10 ZNF668 NAPG TST ACAT1 SND1 TNS3 MRPS5 MAN2A1 OSBPL3 GOPC VIM WASHC5 TBCB PDS5A TRIM22 EFHD2 USP19 SNX27 LRRC41 PRPF8 ANXA5 TEX30 ALDH16A1 QTRT2 TRAF2 NBAS TXNDC12 P4HA1 ALG12 MEST VARS1 LRRFIP2 APEH YES1 P4HA2 BAG3 SEPTIN11 C11orf68 MTMR9 RAPH1 DFFA RPS2 PLCG1 WAPL EPRS1 LSS EXOC7 UAP1 UFL1 USP5 HERC4 GOLGA3 EIF2S3 TMED7 ZFPL1 GLOD4 LSM7 SGPP1 WASL TSC2 TUBA1C CHAF1A DNMBP DPYSL3 SMC5 FOXRED1 GFM1 RPSA ARMC8 UBE2Z QDPR FRYL SRRM1 VEZF1 SYNE1 AGL CSNK2B KIF3A NADK2 METAP1 SYNE3 TAF2 PEX6 AARS1 PTPN9 NPC1 ALDH18A1 CPSF1 ILK SRP19 RBBP4 CTDP1 MTMR6 IREB2 FAM120B KANSL2 SMARCC1 TBC1D2 CSK METTL13 SEC24A SCRN1 LPCAT1 HDAC3 UFSP2 EPN2 PRDX5 WDR5 SNRPD2 HEXIM1 CALR PARP14 NCAPD3 TBC1D15 NELFA TES TJAP1 HCFC1 TPT1 WDFY3 KNTC1 PRP4K SRPRB KIF2A EIF4EBP1 TFCP2 MOV10 CHAMP1 NEMF UCHL1 CNOT12 SYTL4 LRRC40 ARF6 STK25 VPS39 PGK1 MEPCE ATOX1 ARHGAP31 PRPF4 BPNT1 PGM1 UFD1 FAH PPP2R2A CASP7 GNAI2 EIF4A2 UTP18 ABCF1 RIMOC1 LRCH3 NFIX PLK1 PELO NKRF RPP30 CAD ZNRD2 PIK3C2A SEPTIN7 SPECC1 FN1 DENND11 BCAS3 ARPC1B PREPL HSDL2 STT3B PRMT1 RANBP9 THOC2 DYNC1H1 SEPHS2 STRN PHPT1 HDAC7 APPL2 POLR1F NDUFS1 ANXA1 ALDH1A3 MAP3K7CL ARF4 KDM2A ARHGEF2 CKAP4 HSP90B1 ATP2C1 MAT2B DIP2B SYNJ2 XRN2 STAT2 USO1 PPP1R10 ASCC3 SRP54 MRPL35 PML SNRPD3 USP14 EIF3D ATAD2 TUBB6 RABL6 YWHAH ARL6IP4 ARF5 ANXA11 SUPT4H1 HAPLN1 TCAF1 TERT MYO1E ASAP3 CCT8 ECI2 ANLN HPS5 RPA1 NOL9 DSP PLXND1 PLBD2 DNAJB4 EIF3M GALM KPNA6 PAFAH1B1 SYVN1 IDH2 INTS2 CNOT1 CRAT NPLOC4 LDHB FIBP NCBP1 RALGAPA1 TXNDC5 OAS2 QTRT1 FAM114A1 EHD4 SRC STK39 DARS2 DLGAP5 DCAF1 NOC3L BUD31 DDX6 VPS41 CBL PNPO ELMOD2 SKIC2 GSTP1 MTM1 OTUD4 UPP1 NMT1 PYGB SESTD1 NSD2 POLR2B SRSF6 TBC1D2B COL6A2 PI4KA EEFSEC SF1 DDX5 TRIM28 EPB41L2 CTBP1 TRIM16 DAB2 SLC25A22 AFAP1 NUP98 NNMT SH3GL1 UBE2R2 WDR7 WDR75 RB1 NFATC4 TRMT112 NIT1 SP1 POLR2H NAA15 RAB11FIP5 NUDCD1 MCM4 G3BP1 IFI35 SRSF7 MAP2K3 POR FAP RPS27A RIPOR1 DOP1B PPWD1 DNM1L SUCLG1 DDR2 TRIM25 STRN4 LEMD3 PSMA4 ARHGAP29 GSTO1 CTSZ NUP37 C1orf174 CHTF18 MED13 NUP107 VSNL1 PSMD13 SRSF4 DIAPH3 TMF1 PLOD3 DTYMK DCAF13 RPL9 DUS3L HMMR TOMM40 THOP1 TBL1XR1 GNPNAT1 HNRNPH1 HSPD1 SH3BP4 UROD SAE1 PPIB MTOR FARSA RPL34 FBLIM1 AIMP2 PSMG1 VAPB FLYWCH1 PLEC CLTA VPS13C TUT7 RASA3 PPIG S100A11 MRI1 SF3B6 DIS3 MRPL19 CTNNB1 HSPA8 UBE2O ALDH7A1 STAT1 CLTB CHORDC1 TBCEL GLE1 FYCO1 NTPCR GATD1 PRKCA C5orf22 LRRC8C CAPZA1 PLOD2 INPP4A SLC25A10 TM9SF3 SMARCA1 FANCI POLR2A SEC62 DCAKD RUVBL1 EIF4E RBBP6 NOP58 MIB1 CENPB ETFA WDR1 ATAD1 PIK3CA RBBP9 RASA2 CYTH3 RABGEF1 ATP5F1A SLFN5 RIC8A COPB1 CEP164 PDLIM5 FAHD1 DUT ETF1 SUCLA2 PNKP MBOAT2 PRXL2B DIAPH2 GATD3 HNRNPL SMC4 IDI1 NOL6 DDX39B SERBP1 ROCK1 RBM39 PTPN14 PIK3R4 DDX10 DTX3L LETM1 CDC42BPA THEM6 RPL28 FBXL18 PSTPIP2 MX1 CUL5 SEC13 ATG7 PDE5A VCL ACSL1 FTSJ1 NARS1 SNRNP200 CRIP2 SMARCC2 VPS33B TXLNA WDR54 TXNL1 ATL3 DNAJC6 UGDH LMF2 GTSE1 TRIP6 ESYT2 WDR59 GRB10 UNC45A THOC7 CAPZA2 TPX2 AKAP12 ADAR CAMSAP2 FAF2 OXTR CDK6 CLUH CLIC4 CORO2B YARS1 SACS PSMC1 ACAT2 SCCPDH PAPSS1 NLN CIC CNDP2 PSMD1 RIOX1 PSMA1 CYFIP1 BCL2L12 SBF1 TUBGCP6 ARAP3 ZNF516 SAP18 HNRNPF NTMT1 COMMD8 CLASP2 AGPS LIG3 HSP90AA1 PLIN3 HNRNPLL RDH14 PSMD12 HSD17B12 NCEH1 ARMC9 MAK16 CAPN2 PCBP2 PRDX4 ZFR MICAL1 GTF2B CKAP2L TRAPPC8 INO80 NLE1 NAPRT SRPRA EHBP1 CCND1 RPS15A PSMC3 NUP188 RPL13A TSR1 CRYZ HINT1 PURB HNRNPA2B1 MRPS18A TOP1 RASAL2 BLVRA TIMM50 EIF2B1 SMU1 TMED2 ASAP1 MTMR14 ERH GOLGA4 IQGAP3 NHLRC2 RPS14 MPRIP ACO2 IMPA1 MVP EEA1 PTPN11 NUF2 IRF2BPL TOMM70 SAP130 SMC1A USP33 TNIP1 AAK1 TRIOBP HMGCL UBXN1 RBCK1 GPR176 PPME1 PARN DCUN1D1 ABCD3 NUDT15 GOSR2 RPS12 CAND1 DNAJC7 TPR VPS28 MTCH2 VPS11 ACTR3 FPGT FHIP2A TARDBP TARS1 PDE4DIP AIMP1 MTMR12 COL6A3 PAPSS2 RPS29 DENND5A PSMB3 FBXO22 CAPSL NAP1L1 GGNBP2 ACTN4 SH3GLB1 ASMTL THOC6 RPS28 TJP1 GMPPB TNPO2 CYB5R3 CCT5 SQOR RAB3GAP2 LRRC59 ATP13A3 PDE12 ATP2A2 TRABD CYP20A1 CEP170 TNC NOSIP ALDH9A1 BTN2A1 BABAM2 HSPA5 FBXW11 AAAS NNT GABPA RAN PSMD6 MRM3 MDH2 CAV2 GPX4 CPNE7 TACC3 COL4A1 CYC1 POLA1 TERF2IP LUC7L2 HDAC2 GSDME TUBGCP3 PEX5 CMBL ZZEF1 TRIM56 UBE4A GTF2I CDCA8 NUMA1 PREP LAMTOR5 SAMD9 LARP4B NUBP2 ELOB VPS29 THBS1 CSE1L NUFIP2 AMFR CLIC1 TRAPPC1 RPL8 CDKAL1 CCT4 IGF2BP3 UBAP1 RNPEP LIMS1 TBC1D4 GDI1 SNRNP70 PRKAA1 TANK MSRB3 GSTK1 BCAS2 DIAPH1 CCAR2 DHX30 ALG5 NSDHL CFL2 THG1L NANS FUS CAPN1 BUB3 HSPA4 ABHD16A SFPQ NAE1 TCEAL4 GLB1 NES DIP2A PTRH1 PWP1 VDAC1 RPL10A MTHFD1L AP1G1 KPNA1 FLNB WDR47 THOC5 PSMD4 LARS1 PSMD11 YKT6 ERI3 EMD MPG RRBP1 RHOT1 GALK1 VAC14 SNRNP40 HELZ2 XPOT ZC3HAV1L DCXR SPIRE1 DDX20 SEPTIN6 LGALS1 CFL1 SMURF2 MAPRE3 GPI PYGL STING1 GSTZ1 RPL27A GARRE1 THOC1 GPX1 RTF2 TRIM21 NUDT19 GCN1 PHLDB2 ARPC3 IMPDH2 MTHFD1 SLMAP TALDO1 MTHFS MCM3 DCTN4 PMM2 CYB5R2 MAP7D3 ZNF800 GANAB NQO2 RBM12B RNF213 LPCAT2 NIPSNAP3A UBE2T TAGLN HTT CORO1B RBBP7 LTA4H ACADVL C1orf35 EIF2S1 EIF2S2 CLIP1 MICALL1 PSME1 PFN1 SIPA1L1 TEX264 HACL2 TRIM47 NAXE CDC20 CTIF BRIX1 TMEM33 FDFT1 CUL4B RFC3 IPO8 RPS8 DLAT CARMIL1 PTPN1 FBXO38 WASHC4 UBAP2L PDLIM2 RUNX1 SMARCA5 RNF214 IDH1 CNN1 NIBAN1 NCOR2 SYNE2 DUSP12 SART3 RPL35A DCTN1 LANCL2 GAPDH CEP97 NUMBL UHRF2 SF3A2 GMPS ATP11C PDXK HP1BP3 CPOX SUMO1 MAP4 COG8 MKI67 EIF3K RABGAP1 RHOA DRG1 STK16 KPNA4 RFK EXOC4 SPCS2 ECT2 ALAD ACTN1 ANKRD50 TIPRL TAGLN2 ACSL4 NUP133 SAMM50 DDOST PRKDC SH3PXD2B PEPD RAP1B SMS LRRC47 KEAP1 GTF3C4 SRSF1 TAP2 CPSF7 TSFM ZNF830 NAMPT MTREX TRAPPC12 GTPBP4 AXL TANC2 XRN1 XRCC5 HGH1 UBASH3B TTLL12 RPS4X ECD DDX41 TPD52L2 FLII ECH1 TMEM11 TKT GSDMD UBA6 HMGB1 SQSTM1 RNMT GNL3 ZEB1 EPS15 TWF2 ZNFX1 SHROOM3 CMTR1 OLA1 PCID2 ADH5 U2AF1 AURKA AASS DHCR7 IARS1 PKM PTPN23 SMC2 NSA2 AKAP8 TOE1 VPS33A SPTAN1 RARS1 WASHC2C RFT1 STX12 PRRC2B MDN1 TRAPPC9 PGAM1 CACYBP DNAJC3 TRIM26 PSMD10 PFN2 NUB1 ATP13A1 SNRPF ANAPC4 CHD4 NUP50 PCBP1 SART1 TRIP11 PUM2 TARBP1 MAD1L1 COPG1 DHX37 STAM2 SRSF11 POLR2E NOP56 NDUFV1 SMTN MAP1S DAZAP1 RAPGEF6 KANK1 CUL4A SLC12A4 RRP12 TBL2 GDI2 ATP10A GBF1 PLEKHA1 DGKQ SPTLC1 FBL ARCN1 ITPRIPL2 RINT1 AKAP13 SLC30A1 PUF60 MGLL SSRP1 PSMB2 SUGT1 HSPBP1 FKBP4 FECH MMADHC CBS UBE3C AIP THOC3 FSCN1 C1orf52 STAT3 FAM120A PNO1 IPO13 GLS RPS20 PGP CAPNS1 HK2 MIF USP13 COPS6 SPR RABGGTA STX5 ZC3H11A FASTKD2 DCAF11 RPL11 UBA1 AIDA ZC3H15 EML1 PAFAH1B2 KANSL1 DYNC1I2 LONP1 XPO5 MICALL2 SCYL3 ANXA7 WDR48 NCAPG2 MPP1 PAICS IRGQ NCDN PACSIN2 PRPF6 PCMT1 PPP1CB CCN2 UBE4B BCAR1 ESD MYL6 SLC3A2 LAP3 THADA SRI ANXA6 RNF113A SLC27A4 UGGT2 STUB1 RPL14 TRIM24 FLNA PHAX AHCY HS2ST1 FAM3C EARS2 XRCC6 EXOC6 TNFAIP2 PSMG2 GAS2L1 USP34 IRF2BP1 SEC24C RBM14 TPM3 RFC4 SLFN11 AP3M1 RCC1 GOT2 ERCC6L SOAT1 MCM6 GMPPA MED14 NUCLEOLIN FLYWCH2 TTC4 MCMBP GLRX5 RFC5 RNF126 TSLIG3B DDX46 HEBP1 MEAK7 VDAC3 ACACA TAOK1 CSTF2T AGFG1 EXOC8 CS NUP88 TLN1 RAC2 LPP ENO1 LMAN2 BZW2 EIF1 RPL12 BCAT2 PDXDC1 RALGAPB SCFD1 EPG5 ANKLE2 PKN2 ARL3 KIFBP ORC3 DIP2C NUP214 PRDX6 MRPS16 CAPZB MBD1 ACOT9 CD82 GPC4 EIF5 NUP205 TNRC18 ANXA4 TMX1 GSS VAT1 LIG1 BMS1 ESYT1 ZFP37 WDR3 RAB3B QSOX1 GSR NMT2 SH3BP1 TNPO3 MEN1 PPP6R2 CPSF4 PALLD GYG1 AQR PKD2 RPL3 KIF14 MORC2 TWF1 RPL24 ZC3H4 HSP90AB1 CPSF2 HEATR1 NDUFA2 CAMK2D NUP85 PPM1G USP9X ADNP MADD TP53BP1 PAK2 TYMS PGM3 TRMT1L EIF4B RAB8B EPN1 UBR4 TACC1 RPL5 TNS1 KIF5B

Column: mmc3.xlsx-Peptides_with_IAA_Heavy-Gene_Names
Genes (688): XPO1 ARPC1B PSME3 CNBP DSTN NPC2 GULP1 CUL4B HEATR1 TRAFD1 RPS8 PRSS23 VPS35 GJA1 LAMC1 MTHFD1L EML3 PDIA3 ITGA3 ALDH7A1 NF1 SEPTIN9 SMU1 CTNNA1 CCN1 SSB DDX1 MAPRE3 ADAMTS10 PLIN3 GPX4 TRIM28 SNRPC COL3A1 ZFR ANKRD52 NEK7 SMARCA2 SLC25A11 FLNC FASN VTA1 TAPBP FHL2 STT3A RPS21 HSPG2 CAND1 PSMC2 UBASH3B DDX39B UAP1 RFTN1 PTK7 COL6A2 GOLGA4 AP2B1 CFL1 HNRNPUL1 NDUFB10 CAP1 PFKP ACAN GALNT3 MGAT2 MRPS18A PSMD1 BCAM RAB14 SNU13 GDI2 RPL30 LTBP2 TTN TMEM106B LGALSL CSDE1 DARS1 CHPF EWSR1 RPS15A ACSL3 RPL34 NDUFA2 ARHGAP1 HCCS SULF1 THY1 TPM3 IGFBP5 LGALS1 GSTP1 MFGE8 CUL3 ACP2 CORO1C EIF2S3 PGM3 PRDX5 ANXA6 ACTR2 SEC23A CD9 RAC2 LEMD2 PCNA CDC42 RNASEH2A UBR4 CALHM5 EIF3I PSAP WDR12 PURA CSPG4 RAB10 HUWE1 RPS29 HSP90AB1 RPS3 TMX2 UCHL1 FAM3C RCC2 ZNF207 GSTO1 EMILIN1 RPS20 DDB1 P4HA1 CCT2 COPB1 AIMP1 EIF4A1 BOP1 TM9SF2 RFC2 GANAB SH3BP4 CDC73 KLC2 CNTNAP1 ATP7A FBXL18 ZYX NONO NUP155 MXRA8 NECTIN2 RPS3A RPA1 DKK1 PEPD UBA1 PEA15 RPN1 NDUFA8 PDHA1 RPS11 TKT LTBP1 DHX9 SCARF2 MED13 ALDOA YWHAZ EIF5B NMT1 IL32 MDH2 ADAM9 PAICS SRSF3 PCOLCE MLST8 NLRC5 CAPN2 ASMTL HNRNPM CELF1 COPG2 MACROH2A1 MANF MTCL1 RAN CHSY1 SCRIB DRG2 PGM1 CTNNB1 HK2 IGFBP7 FLNA SLFN5 SNRPD2 GALNT1 GNG12 LAP3 CD151 FHL1 EPRS1 RRBP1 PHGDH RHOA COPG1 TRIP6 COL1A2 PXDN CAPNS1 JAK1 EML2 POLR2A ACOT9 UQCRC1 PRDX4 CNN2 ARPC2 PRMT5 SH3RF1 CCT8 NFX1 VIM PTGES3 VBP1 THEM6 LGMN LRP10 CDH13 TMED2 ITGA5 P3H1 CD59 U2AF1 COPS4 ETF1 ZNF706 PGLS AIP NDUFS1 LBR LPXN SEC61B FBN1 PRSS12 COL5A1 DBNL CTSD SNTB2 HNRNPA1 HADHA CLIC1 GRPEL1 PSMD4 PTK2 PDLIM5 SRSF1 IFI16 PIGT ACP1 NUBP2 MICAL2 NPTN RBBP4 FAHD1 RTRAF HP1BP3 RRM1 CALR HDLBP TPI1 ALDH9A1 CMPK1 TXNDC5 ENDOD1 HNRNPUL2 PLXNA1 REEP5 TLN1 ERP44 HAPLN1 CTSA TIMM10 ERAP1 VCL CTHRC1 MAP7D1 COL6A1 SPTAN1 USP7 PRKCSH ATP2A2 DAG1 SNRNP200 TTC4 RPL11 DYNC1H1 DNM2 SEC24D CD44 CNPY2 LMNA TM9SF3 ANP32B ACTN4 CNOT1 CCT3 PTPN1 TSN CSE1L SND1 YKT6 TARS1 FRMD6 RASA1 UBA2 METAP1 ILF3 GALNT5 PTGFRN RPL4 AARS1 CSRP1 IGFBP2 LMAN1 CHORDC1 PNP ADAMTSL1 VPS37A GLG1 TCP1 TMEM33 PLXNB2 GALNT7 HSD17B4 ACTN1 CLP1 TMED7 ESYT1 PALLD IGF2R TFRC HNRNPU PGP VPS29 FUS NDUFS5 COLGALT1 RPL18 EOGT SMARCA5 EIF2S2 CTSB CRTAP ZNFX1 DUSP23 MYL6 SMARCC1 DNAJB11 DHX15 PGRMC2 AP2A1 CCN2 HCFC1 FLT1 COPE ALDH18A1 MRPS9 PLOD2 RETSAT TGFB1 MIB1 MAN2B1 GCN1 CEP164 CEMIP ENO1 BSG FKBP10 EIF6 PSMA6 PDIA6 MAK16 PLEC RAI14 HNRNPD CNPY3 USP24 RNF114 TUFM LRPPRC SPATS2L RACK1 STC2 MAP1B MATR3 CLIC4 TAGLN2 MDH1 MCM2 SERPINH1 TGFB1I1 APOBEC3C FRG1 AGPS XPO5 SRP9 ATP1B3 HHIP IMPACT LASP1 CLTA PLEKHA2 MTA2 PRKDC FKBP9 CCT5 FKBP7 CXCL12 RPL7A PTN G6PD YWHAG GALNT2 LGALS3 TNPO3 DCBLD1 GPS1 FXR1 RRP12 ASPH LPP MED15 FKBP4 MYH9 COL6A3 GPX1 YWHAQ DNMT1 RPA3 COPA LRRC59 MCM5 PPIB TM9SF4 SLC25A3 CS ITGA2 NAPA CACYBP FABP5 FZD7 ITGB1 MRC2 FSCN1 PTBP1 VPS36 PKM OXTR S100A11 GXYLT1 FSTL1 ACTR3 RPL10 NEGR1 RPS2 MYADM EIF2S1 RPL35A ABCE1 HNRNPA3 MRPS18B EIF3B RPS6 GNE SOD1 TXNL1 SUN2 ANAPC4 GLIPR1 ANXA4 GLRX3 ARFGAP3 GBE1 HSPA8 TGFBI COL1A1 EDIL3 CD55 THBS1 TGM2 MYOF LAMP1 RTCB FN1 PSMG1 ANXA1 ANXA11 DDX50 M6PR TOR4A PSMA7 LARS1 LAMB1 AHNAK FBXL20 EGFR HSPH1 PIK3R4 EIF3K GPC1 HK1 POFUT2 CTSZ PSMD9 PFN1 LPL P4HA2 CAD APMAP ILK MYO1C MPRIP EEF2 BGN UBE2N TTC17 AK2 TNFRSF11B ENG GREM1 MYH10 HSPBP1 LRP1 RNH1 PPP2R1A DCTN1 HECTD1 FKBP14 EXT2 ALCAM PCBP1 NAA15 FBLIM1 ITGA11 NPLOC4 GMPPA EZR CDK6 DPY19L1 KIF5B ATXN10 COL5A2 STRAP SPTBN1 PDLIM4 GAPDH NUP42 ANLN RPL15 RPL37 MCM7 AP2A2 PLOD1 IMPDH2 ANXA7 GATD3 NSA2 NAA10 PLBD2 GSTK1 WDR1 P4HB BMP1 VCAN AGRN SERPINB6 COL12A1 PDXDC1 GLO1 MIF DUSP3 HNRNPA2B1 MCM3 DNAJC3 COL4A1 PARK7 G3BP1 ELOB CAMK2G ARCN1 EMC1 VDAC1 VIPR1 VWA8 FLNB SRC ADAMTS12 ACOT7 FBL TMTC3 SPARC CCDC80 RPS12 QSOX2 PSMC5 SYPL1 MICAL1 SLC44A1 STIM1 PA2G4 RPL10A RPS27A CPNE3 RPS4X SRP54 PPIA HSPA9 GMPR2 TIMP3 HSD17B10 H6PD RPS5 LIMA1 CFL2 CBR1 TBCD RTN4 PGK1 HEG1 CAPZB TOMM70 CERT1 ITGB5 MINPP1 CLTC TSPAN4 ABI3BP ITGA6 GGCT CTTN ECM1 ANPEP ACLY XRCC5 ERGIC1 PLOD3 CHCHD3 CBR3 COMT LAMA4 GART BANF1 PRDX6 BMS1 SMPD1 KPNB1 MCM6 NT5E TXN ITGAV PNO1 LOXL2 SPG11 VDAC3 HNRNPK CCT7 TARDBP RPL9 AKR1B1 ERLEC1 DDX39A ARHGEF1 PODXL NCAPG2 YWHAH SRPRA PRMT1 ATP1B1 RPL28 GFPT1 HNRNPF ESD HSPD1 VDAC2 ENPP1 HSPA4 CBL CCT4

Column: mmc3.xlsx-Oxidation_Percentage-Gene_Names
Genes (425): RAN HK2 RPS3A CBL SRSF1 MDH1 RPS27A FHL1 RPS29 LRRC59 RPL18 GULP1 YWHAG KLC2 COPS4 PGK1 RPL9 CHORDC1 LGALS1 CPNE3 DHX15 UBASH3B SOD1 ANXA7 CFL1 PTK2 PLOD1 MTA2 ENO1 EIF5B RNH1 LASP1 NMT1 DNM2 ACOT9 EIF2S2 NUBP2 RHOA FKBP4 GSTK1 GLO1 RPS2 FUS HNRNPM PA2G4 GCN1 SEC23A PALLD CAPN2 PSMG1 RPS5 PGM1 YWHAQ HDLBP COLGALT1 CAPZB S100A11 EIF3B PFN1 CNOT1 FBXL20 PLIN3 ALDH9A1 TSN NONO CLIC1 HSPA9 AKR1B1 EPRS1 FASN GDI2 CBR1 TRIM28 CAMK2G VCL ESD SERPINB6 FRMD6 TGM2 DRG2 EZR SH3BP4 GMPR2 ALDH18A1 ANAPC4 REEP5 LBR FHL2 HSD17B10 EWSR1 PAICS LGMN RPS6 VDAC1 POLR2A RFC2 APOBEC3C EEF2 NDUFA2 CLTC RPS21 DUSP23 ANXA1 MTHFD1L GMPPA NCAPG2 PGP DDX1 RPL35A ACTN4 RPL11 RAC2 GFPT1 VPS35 MICAL1 HNRNPA2B1 ZNF207 CDK6 HSPBP1 RPL28 ILF3 FRG1 PSMD4 SULF1 HEATR1 NAA10 CORO1C SLC25A3 RTRAF RPL4 PRKDC AARS1 DUSP3 CNN2 HNRNPD FLNC CAD SLFN5 LMNA FLNA MED15 CTTN PHGDH EIF6 ARPC2 MCM2 RPS15A AP2B1 DDX39A CELF1 MAP7D1 GSTO1 VDAC3 HNRNPF GPX1 CD151 DARS1 COPB1 DDX50 RPL10 SEC24D ALDOA RAB14 CSRP1 CUL4B SMARCA5 MPRIP PDLIM5 RTN4 COPG1 AIMP1 P4HB TXNL1 RPL10A KPNB1 HP1BP3 RAI14 DBNL ANXA6 VIM AP2A2 OXTR NDUFS1 PSMD1 STT3A MAPRE3 PRDX6 DDB1 PTGES3 DYNC1H1 SMARCC1 EIF3I CTNNB1 UBE2N METAP1 MICAL2 MYADM ACTN1 HSPD1 RPS11 THBS1 CFL2 COL4A1 ZNF706 SPTAN1 PEPD YWHAH HADHA RFTN1 COMT RCC2 MATR3 ESYT1 PGRMC2 RPS3 SLC25A11 MIF ANXA11 VPS37A TAPBP IMPACT RETSAT UQCRC1 HSD17B4 MCM3 MYOF PNP ANP32B TGFB1I1 UBR4 PDXDC1 PDLIM4 FABP5 COPA NSA2 CCT7 PTPN1 MCM6 RRBP1 RPN1 HSPA4 PRDX5 RPL34 RACK1 MYL6 LGALS3 PPIB PDHA1 CBR3 TPI1 PFKP TXNDC5 SRSF3 SRPRA LAP3 GNE SNRNP200 UAP1 CAND1 CCN1 HECTD1 EIF2S1 SNU13 TLN1 RRM1 PTBP1 SNRPC FBL MYH9 RBBP4 CCT3 MLST8 RNASEH2A EIF2S3 MYH10 MRPS18A HSP90AB1 ZNFX1 XPO1 FBN1 RTCB SERPINH1 GART VBP1 LIMA1 FBLIM1 U2AF1 PLEC DDX39B AP2A1 PSME3 BMS1 PLOD2 DHX9 RPL37 TARDBP AGRN FBXL18 ACSL3 RPS4X ZYX ETF1 ZFR CCT4 CAP1 YWHAZ GRPEL1 ACP1 FN1 STC2 RPS12 PIK3R4 TRAFD1 ATXN10 ACTR3 TAGLN2 SEC61B PCNA TRIP6 CCT5 DSTN PKM ACLY SPTBN1 TMEM33 TKT WDR1 HK1 XRCC5 TMED2 CCT2 PLOD3 UBA2 STRAP MAK16 IFI16 HNRNPUL2 LARS1 ARCN1 PRMT1 ABCE1 THEM6 PSMC5 CSE1L VTA1 SPATS2L PSMC2 ANXA4 TCP1 HNRNPU GAPDH UBA1 IMPDH2 CACYBP RPS20 COL6A2 EML2 ARFGAP3 PURA PGLS XPO5 TPM3 YKT6 MDH2 G3BP1 SNRPD2 GSTP1 VPS29 WDR12 LPP CLTA GPX4 HNRNPA1 SNTB2 VDAC2 COL6A3 PSMA7 ANLN RPL15 GGCT MIB1 NAA15 ILK G6PD HNRNPK SSB RRP12 TTC4 MAP1B LPXN SMU1 PPIA RASA1 PRDX4 TOMM70 FLNB AHNAK DNAJC3 ARHGAP1 CTSZ HNRNPA3 HAPLN1 PSMD9 CAPNS1 RPL30 CCT8 CNBP SRP9 LRPPRC HUWE1 ACOT7 ALDH7A1 CDC42 FSCN1 RPS8 PPP2R1A ARHGEF1 CLIC4 HSPA8 PGM3 NAPA RNF114 PNO1 BANF1 EIF3K
